Paper: PMC2906435
Source: Rummagene, which extracts columns of genes from supplementary tables. Genes are given as human symbols even where the study used another organism, and not in the table's order.

Column: 1471-2474-11-147.nxml--mRNA_Vs_control
Caption: expression in mice after 3 days of HU. We here report, summarized in Table **1**  Gene and protein expression in HU mice and recovery versus controlAPOCMT1-MMPMMP9BMP1PCOLCEsCXCR4Protein vs. controlBSPRECKStro1CXCL12
Genes (8): BMP1, IBSP, CXCL12, RECK, CXCR4, MMP14, MMP9, BGLAP
